Paper: PMC11723586
Gene lists read by software from the paper's tables and supplementary files (Rummagene). Names were converted to human gene symbols, whatever the organism studied; row order is not kept.

Column: elife-95720-fig2-data1.xlsx-A_LRP_DE_MEP_vs_LEP_in_Young-Ligand
Genes (128): C5 PTN NRG1 CFH LAMA1 SLPI COL5A1 NRG4 EFNA5 BDNF FGL1 PLAU TNFSF18 KITLG ARTN PROS1 ANXA1 TGFB2 ENC1 JAG2 AHSG COL5A2 NID1 EFNA3 SEMA5A SLIT1 HRAS ADM2 POLR2D EFNA1 ICAM5 HLA-C COL5A3 HBEGF IL15 LIPC PLTP F3 EPGN FGF1 IL1A FGF5 RGMA GDF5 CGN SEMA3F CHAD THBS2 SEMA3D MLF2 DLL3 PPBP EFNB3 COL4A6 VIM ACE NRG2 SEMA3G PLAT CCN2 LAMA3 COL4A1 COL6A2 SEMA4G TNFSF10 NRTN LYPD3 TNFSF11 SEMA3E IL1B CXCL6 FGF17 MMP7 COL1A2 PGF NTF4 HLA-A CXCL5 NTN1 COL7A1 NCAM1 CD34 PODXL2 HAS2 MATN1 LCP1 IL18 SEMA3B UTS2 MMP9 PODXL C3 CXCL11 BTC HLA-G ADCYAP1 ZG16B INHBB EFNA4 TGFB1 ICAM4 DLL1 NID2 EGF TNFSF13 FN1 EDN1 LAMB3 LAMA2 ALOX5AP TNFSF14 COL4A5 PTGS2 MIA NTNG1 SEMA6D IL16 IL24 EDN2 EFNB1 SPINK1 COL6A1 COL11A1 PIP B2M FGF13 FGF19 GDNF

Column: elife-95720-fig2-data1.xlsx-A_LRP_DE_MEP_vs_LEP_in_Young-Receptor
Genes (91): PLXNA3 KLRC1 ITGB2 COL17A1 ERBB3 NEO1 EPHA3 NELL1 FGFR2 C5AR2 PRLR TLR5 TREM2 TNFRSF18 GFRA3 AXL ROBO2 ERBB2 VIPR1 DCHS1 SDC2 IL2RG TNFRSF11A IL1RAP NGFR EPHB3 ITGA1 UNC5D CACNA1C ACVR1C TGFBR1 SDC3 LPAR2 NOTCH3 IL20RB TLR6 FAS SORT1 SCN8A ITGB7 OCLN ITGB4 ITGA6 ROR2 IL18R1 KCNJ15 KIT CD44 BDKRB1 LRRC4C KCNJ4 EGFR PLXNB2 CCR3 LPAR1 INSR COL13A1 AGR2 IL17RC PTPRS PLXNB3 RHBDL2 TNFRSF10C ABCA1 CXCR1 PTPRZ1 EDNRA ACKR3 KLB CRHR1 PTPRB ADRB2 CD4 RAMP1 ITGA2 ACKR2 ALOX5 FGFR3 IL22RA1 STRA6 TNFRSF14 EPOR GPC1 NELL2 UNC5A RET SELL TFR2 CALCRL NOTCH4 ITGA3

Column: elife-95720-fig2-data1.xlsx-A_LRP_DE_MEP_vs_LEP_in_Young-Ligand_EnsemblID
Genes (128): SEMA3F THBS2 ANXA1 CXCL6 PLTP PROS1 MMP9 PTGS2 CD34 TNFSF18 NCAM1 BDNF TNFSF11 LAMA3 IL18 LAMA2 COL11A1 NRG1 NTN4 CHAD PTN SEMA3D VIM EFNB1 MMP7 SEMA3G EFNA5 ADM2 NID2 B2M FGF13 FGF5 KITLG SLPI CFH ZG16B PLAT SEMA5A LIPH HLA-G LYPD3 TGFB1 JAG2 CGN SEMA4G EFNB3 EFNA1 ACE IL24 HAS2 IL1B FN1 BTC NRG2 HRAS MIA EFNA3 COL4A6 EDN2 COL5A2 PGF TGFB2 EPGN SLIT3 PODXL C5 PPBP CCL28 GDNF FGF19 COL4A1 NTNG1 EGF NTF4 NTN1 COL4A5 GDF5 CXCL5 SPINK1 COL6A1 FGF1 LAMA1 AHSG TNFSF14 LAMB3 IL1A ADCYAP1 EFNA4 NRG4 COL1A2 TF CXCL11 INHBB NRTN EDN1 C3 MATN1 IL15 DLL3 LPL IL16 ALOX5AP COL5A1 ICAM4 PLAU HLA-C COL5A3 UCN2 ARTN TNFSF10 HBEGF NID1 CCN2 FGL1 FGF17 RBP4 ICAM5 SEMA3E HLA-A DLL1 PIP COL6A2 SEMA6D TNFSF13 PODXL2 COL7A1 SEMA3B RGMA

Column: elife-95720-fig2-data1.xlsx-A_LRP_DE_MEP_vs_LEP_in_Young-Receptor_EnsemblID
Genes (92): ERBB2 ITGB4 KCNJ4 EDNRA SELL TLR5 ROBO2 IL18R1 ITGB7 IL17RC RAMP1 ITGB2 KLB TREM2 ITGA6 EPHA3 FGFR2 RHBDL2 PLXNA3 TNFRSF11A OCLN EPOR ACVR1C PLXNB3 BDKRB2 UNC5D GFRA3 IL22RA1 UNC5A KCNJ15 ITGA3 ACKR2 PTPRZ1 PRLR COL17A1 PTPRB SDC3 IL2RG TNFRSF18 TNFRSF11B TNFRSF14 ITGA1 AGR2 COL13A1 ABCA1 INSR LRRC4C CCR3 CDH19 SDC2 CALCRL CD44 TGFBR1 TLR6 AXL ROR2 EPHB3 ACKR3 SORT1 LPAR1 IL1RAP GPC1 NGFR ADRB2 NOTCH3 ERBB3 EGFR VIPR1 CXCR1 PTPRS CD4 CACNA1C ITGA2 CRHR1 C5AR2 FAS NEO1 KIT FGFR3 ALOX5 STRA6 SCN8A NRP1 NOTCH4 TNFRSF10C NRP2 TFR2 IL20RB KLRC1 PLXNB2 LPAR2 RET

Column: elife-95720-fig2-data1.xlsx-B_LRP_DE_MEP_vs_LEP_Lost_in_Old-Ligand
Genes (50): C3 IL15 TNFSF13 FGF19 ADM2 COL1A2 FGL1 AHSG FGF1 NID1 B2M TNFSF14 LCP1 MMP7 NTNG1 THBS2 CD34 NCAM1 EDN2 HAS2 HRAS C5 ALOX5AP HBEGF SPINK1 DLL1 NRG4 DLL3 HLA-C SEMA3B MMP9 PODXL PODXL2 HLA-A TNFSF11 CFH HLA-G UTS2 VIM ENC1 FGF17 FN1 PTN NID2 CXCL11 NTN1 MATN1 GDF5 PIP JAG2

Column: elife-95720-fig2-data1.xlsx-B_LRP_DE_MEP_vs_LEP_Lost_in_Old-Receptor
Genes (40): ERBB2 EGFR FAS TNFRSF11A ROR2 CD4 FGFR2 NOTCH4 IL2RG UNC5A ITGA1 EDNRA CCR3 PTPRS UNC5D CACNA1C SDC2 LRRC4C PTPRB NELL2 ACKR3 SDC3 CD44 RAMP1 COL13A1 NEO1 CALCRL INSR PTPRZ1 PLXNB2 TNFRSF14 NELL1 KLRC1 KLB C5AR2 SELL FGFR3 CRHR1 ITGB2 ALOX5

Column: elife-95720-fig2-data1.xlsx-B_LRP_DE_MEP_vs_LEP_Lost_in_Old-Ligand_EnsemblID
Genes (50): EDN2 UCN2 GDF5 PODXL LPL COL1A2 DLL1 NTN1 TNFSF14 ADM2 PIP JAG2 THBS2 PODXL2 AHSG MMP7 NID2 C3 NTNG1 HBEGF SEMA3B B2M HAS2 CCL28 VIM HLA-C FGF1 MMP9 CFH TNFSF11 PTN FGL1 SPINK1 FGF17 C5 FGF19 NCAM1 HRAS DLL3 IL15 CD34 ALOX5AP NID1 HLA-A CXCL11 HLA-G TNFSF13 FN1 MATN1 NRG4

Column: elife-95720-fig2-data1.xlsx-B_LRP_DE_MEP_vs_LEP_Lost_in_Old-Receptor_EnsemblID
Genes (41): COL13A1 ITGB2 CD44 PLXNB2 CALCRL UNC5D TNFRSF14 ROR2 SELL C5AR2 ALOX5 PTPRB TNFRSF11B NRP1 ERBB2 NEO1 FAS ACKR3 EGFR CD4 NRP2 SDC2 ITGA1 FGFR3 PTPRZ1 EDNRA CCR3 NOTCH4 SDC3 RAMP1 INSR LRRC4C KLRC1 PTPRS FGFR2 KLB CACNA1C CRHR1 IL2RG TNFRSF11A UNC5A

Column: elife-95720-fig3-data1.xlsx-A_DE_Old_vs_Young_in_LEP-EnsemblID
Genes (413): DOK7 IFI16 SERPINB9 TSPAN5 MLIP SCNN1B PTOV1 TMEM45B RAPH1 CDH13 ELOVL4 CACNA2D1 GDI1 TCIRG1 SFXN5 ZNF518B SLC16A1 HOXC10 ARSJ ARL2BP NINJ2 SHISA9 SOX15 SLC25A12 NAMPT MRPS24 CAPN8 RHOBTB3 HES4 FUT2 NICN1 LMBR1L CHODL EIF4EBP1 ROBO3 KRT14 RDH10 CHST3 PRMT2 TMSB4X SLK KCNJ6 TIMP4 FDX1 STC1 MEX3A SH2B2 TIPE2 B4GALNT4 HEY2 MBNL3 ZSWIM8 ERRFI1 MARCHF9 NME7 GCNT2 ALDH3A2 OPRK1 NRG4 ALDH9A1 ZNF730 MMD KLHL13 PPFIA3 ZSWIM4 ZNF827 TYW3 HSPA4L CHID1 SMARCA1 UBTF ODAPH BTN3A1 BCL2L14 FA2H HLA-B SH3TC1 CCNYL1 COPZ2 KCNQ4 MLLT3 PHACTR3 SCNN1A TMEM25 HNF4G DISC1 STAC2 SARM1 RBBP8 CD40 MED16 CLEC16A RIN1 RIPOR2 USP2 RETREG1 ZNF521 CPS1 ANKRD65 LITAF APOL3 EFNB1 DPP4 FHOD3 PRCD PACS2 RASA3 TMPRSS2 SSBP3 CDKL5 SORD ZNF250 DENND11 P2RX4 MSX2 ABTB3 HLA-DPB1 CDON SP3 IGFBP2 SLC25A37 DUSP2 GRK3 CLDND1 HSD17B1 PFN2 PXDNL PSME1 IRF1 COL4A6 KCTD13 HK2 LRRK1 STK3 TM4SF18 BICRA ANKRD7 SFN ALDH3A1 B2M PDE5A PLAAT4 ESR1 MAP3K12 POLR2A PLSCR1 SLC6A9 ROBO4 ZNF208 RXRA DAPK1 NPY5R RGS12 COXFA4L3 ULK4 RARB SHC1 LIN7B SGCE ZNF285 RHOBTB1 PDE12 PEG10 ZNF641 SCFD2 BCO2 RHPN2 TSPAN3 CTR9 HOOK2 TRIM29 EMB SIN3B RGS10 LIMD2 ATP10B EMP2 NRP2 THEMIS2 MUC5B LNX1 MTDH MAPK12 ABLIM3 THSD1 S100B PLPP4 ATP2A2 UMAD1 FKBP5 ZNF775 HLA-A MEST ADCY7 DAG1 RAET1E SDCBP2 ARL4A TRIM26 ZSCAN2 TMTC1 TUBA1A POLI ZNF513 PNRC2 PDZD2 DNAH2 TBX19 RBCK1 HAUS6 ACVR1C DIP2C ARL4D DSC3 CYTH1 FOXP1 ARHGEF40 HARS2 DSG3 PHYKPL COL8A1 FAM228A MMP9 PCGF3 NOL4L OSGIN1 FBXL16 AACS KMT5C ABRACL SPRTN GPR161 GPC4 TGFBI RNF44 ERC1 TMX4 VEZF1 PAX9 TGM1 SGSM2 GSTK1 BEGAIN GPC2 GREB1L HSD11B2 HAS3 LANCL1 TTLL7 KLHL3 SOX4 CLDN11 OSR1 TBL1X RNF130 HPD CORO6 TMEM144 MT1E ZNRF3 PAEP CRAT SH3RF2 TMEM132A FMO2 CLSTN2 PLA2G3 GBP3 LARP6 NAGS CLDN10 ANKH IFNAR2 BAIAP2L2 FAM171B RBP7 MFN2 NAGK PTGFRN ARHGAP19 EMP1 SATB1 GASK1B OSBP2 IFT43 ARMC7 PRKG2 MAN1A1 GRIK2 TRIM65 PHLPP1 PGBD5 CCDC185 TSPAN9 XK SIRAL2 CBX2 BCL11A CREB3L1 CDK12 BATF PLIN4 TYMP CELSR3 OPN3 COBLL1 TPM2 ALDH1L2 POLR1F THBS3 LRRC4 SLC16A7 CUEDC1 HES2 SLC35E4 GRHL2 SYNJ2 ANKRD10 PHC1 ELF5 LY6K TRMT6 TSTD2 FN1 RASIP1 TNNI2 NLGN2 SEPTIN6 SGK1 PLCD3 PIK3R5 ANKRD35 PKIB LSG1 KITLG ZNF503 TGIF2 FAS POU2AF3 PHF11 SH3BP1 MAP1B AMN PSORS1C1 PAPLN POLR1A PLEKHO1 PGAP4 PRRG4 MGAM2 CES1 TOX3 APBB3 CCN6 IGSF9B TF FZD2 SGPP2 PARP8 AKAP1 TSHZ2 KIAA0319 TRANK1 FIBP PKD1L2 HOXC6 PPTC7 RASGEF1C BLCAP NTN4 TIA1 NAALADL1 EGFLAM TLR6 GARRE1 PLIN2 PPARGC1B TMEM63C ADGRG2 HSPA12A FUT6 TMPRSS11F SYT6 AZIN2 PLCD1 EIF5 TWIST2 OLFM4 CLCN4 TGIF1 DBN1 SCNN1G PGGHG NR3C1 TSHZ3 ZNF358 TMLHE PLAC8 L1TD1 LMCD1 TIMP3 WDR33 TFPI ATP2B1 ZNF558 BTN3A3 SLC35G1 PLEKHG2 NTN1 TEAD2 RTP4 EOGT MUC16

Column: elife-95720-fig3-data1.xlsx-A_DE_Old_vs_Young_in_LEP-EnsDb_Hsapiens_v86_GeneSYM
Genes (414): TWIST2 OSR1 MEST TNNI2 LRRK1 LSG1 KITLG SLC35G1 ZNF208 KLHL3 PHF11 GREB1L HOXC10 ZNF521 BATF GASK1B LITAF FIBP MAP1B RARB ABTB3 LNX1 PLCD3 TIPE2 ACVR1C RAPH1 OSGIN1 HSD11B2 ALDH9A1 TRIM29 PGAP4 SGSM2 GRHL2 IRF1 B4GALNT4 S100B XK OPN3 STC1 ZNF641 ELOVL4 GDI1 SLC25A37 FHOD3 DSC3 NAGS POLR1F NTN4 HSPA12A PLIN4 TYMP PKIB AZIN2 OPRK1 PACS2 KMT5C NINJ2 ATP10B PAPLN HNF4G PDE5A UBTF SH2B2 RNF130 FAM171B TM4SF18 NRG4 CLDND1 HK2 FBXL16 CYTH1 THEMIS2 PSME1 RAET1E ELF5 PPFIA3 CLDN10 CAPN8 TEAD2 KCTD13 SLC25A12 GSTK1 POLI AMN TBX19 MUC16 SOX15 DAG1 PHACTR3 OSBP2 CLEC16A SPRTN BCL11A FUT6 EIF4EBP1 ZSWIM4 HAUS6 PTGFRN COXFA4L3 ZNF558 SSBP3 MUC5B CCN6 KCNQ4 TGFBI FAM228A MBNL3 CELSR3 TSHZ3 PLPP4 ZNF285 MSX2 SHC1 NICN1 PPTC7 SLC35E4 CBX2 PTOV1 HOXC6 MAN1A1 NR3C1 ARSJ RIN1 RIPOR2 UMAD1 CLSTN2 SCNN1A ARL2BP TPM2 KCNJ6 KRT14 PRCD DOK7 TMPRSS11F TMEM45B RHPN2 FKBP5 TSPAN5 CDON VEZF1 CRAT CHID1 RBCK1 HES4 PLEKHO1 ZNF358 RTP4 TRANK1 USP2 PLEKHG2 HSD17B1 TIA1 TMEM132A SMARCA1 BCL2L14 AKAP1 TSHZ2 ROBO3 PHC1 TMEM25 TF EMP2 ERC1 ADCY7 ABRACL ANKRD10 TGM1 OLFM4 ARMC7 RGS12 ALDH1L2 SERPINB9 ARHGAP19 BLCAP HES2 PNRC2 EGFLAM TTLL7 PXDNL TCIRG1 TSPAN3 THSD1 RNF44 MAPK12 SORD MRPS24 LMCD1 TUBA1A GCNT2 EMP1 MMD ABLIM3 TMTC1 TRMT6 AACS IFT43 PPARGC1B SGPP2 CCNYL1 ZSWIM8 POLR1A RBBP8 DISC1 CUEDC1 NME7 TYW3 RHOBTB3 SHISA9 ATP2B1 IFNAR2 SLC30A4-AS1 RASGEF1C POU2AF3 GBP3 CCDC185 SYNJ2 PLAAT4 ANKRD7 PKD1L2 CTR9 TGIF1 GRK3 FDX1 KLHL13 FUT2 BTN3A3 SCFD2 FA2H LMBR1L HARS2 PHLPP1 GRIK2 IGFBP2 LANCL1 EFNB1 ZNRF3 SDCBP2 CDH13 PCGF3 MEX3A BICRA FOXP1 COBLL1 PGBD5 TMEM63C TSPAN9 PSORS1C1 SOX4 COPZ2 TGIF2 CREB3L1 NLGN2 TIMP4 TFPI KIAA0319 WDR33 PAX9 SFXN5 STAC2 NAALADL1 GPR161 NRP2 SGK1 SLK HAS3 ZNF827 ARL4D ZNF775 PRRG4 APOL3 RGS10 CHST3 PLAC8 SATB1 FN1 PDZD2 ZNF518B TLR6 STK3 FZD2 TOX3 CACNA2D1 B2M SGCE FAS RXRA MLLT3 MLIP CES1 NTN1 HPD DUSP2 DIP2C ZNF250 ZNF503 TRIM26 DAPK1 CORO6 PDE12 HLA-B COL8A1 RETREG1 DENND11 COL4A6 TMEM144 SIN3B EOGT SFN MTDH GPC4 MT1E HOOK2 LRRC4 PGGHG PLIN2 CDKL5 GARRE1 POLR2A NAGK MAP3K12 DNAH2 DSG3 ZNF730 MED16 RASA3 L1TD1 PLCD1 IGSF9B NBL1 PEG10 MGAM2 MFN2 ODAPH PHYKPL TMX4 SLC16A7 HEY2 RASIP1 BTN3A1 SP3 ARHGEF40 PRKG2 TBL1X PFN2 CLDN11 LY6K THBS3 EIF5 SCNN1G GPC2 LIMD2 SIRAL2 ANKRD35 ANKH CD40 PRMT2 APBB3 P2RX4 ZNF513 HSPA4L PIK3R5 ESR1 ALDH3A1 SCNN1B DPP4 PAK6 PLA2G3 SLC16A1 TMPRSS2 NPY5R SLC6A9 ADGRG2 SH3BP1 MMP9 DBN1 CDK12 BEGAIN FMO2 PAEP SH3TC1 TSTD2 TRIM65 ARL4A SH3RF2 TMSB4X IFI16 ANKRD65 ERRFI1 RBP7 PLSCR1 PARP8 LARP6 SYT6 BAIAP2L2 RDH10 ULK4 RHOBTB1 NAMPT SARM1 HLA-A ROBO4 ATP2A2 TMLHE ZSCAN2 CLCN4 NOL4L HLA-DPB1 ALDH3A2 LIN7B TIMP3 BCO2 CHODL EMB CPS1

Column: elife-95720-fig3-data1.xlsx-B_DE_Old_vs_Young_in_MEP-EnsemblID; elife-95720-fig3-data1.xlsx-B_DE_Old_vs_Young_in_MEP-EnsDb_Hsapiens_v86_GeneSYM
Genes (26): LRRC4 ZNF518B POF1B PCDHGA11 SLC25A33 SYK GULP1 RANBP17 PITX1 ZNF521 ST6GAL2 SCNN1B ADAM15 NXPH2 PSORS1C1 CACNA1C CRYBG2 SCCPDH TNFRSF11A ELAPOR2 ARHGEF12 MAL2 SLC22A3 HOXB7 PAK3 NPTX2

Column: elife-95720-fig3-data1.xlsx-C_DV_Old_vs_Young_in_LEP-EnsemblID; elife-95720-fig3-data1.xlsx-C_DV_Old_vs_Young_in_LEP-EnsDb_Hsapiens_v86_GeneSYM
Genes (119): ZNF320 PKM PISD PLAAT1 QPCT CTSA TDRD12 RTL10 ACTR3B PLD5 NPIPA5 CDC42BPG TBP ZNF569 FCHSD2 ARL11 FAM3D CARD11 MKRN2OS VAMP8 GPSM3 LYN IL17RC EHF ATP7B EFHD1 ZNF839 RPL18A MYH10 RNF17 PFN4 VPS36 EDN2 UPK2 SMIM8 ZNF443 CNTN1 TAGAP ZBTB5 ZNF613 SACM1L GCC1 ZNG1E APBA2 ACBD5 ADPRHL1 NEU1 MED12L SPECC1 ZNF438 SMARCA1 TNFSF14 FDFT1 P2RY1 ESR1 MUC19 CPNE4 ZNF687 LDHC METAP1D PRDM2 RXYLT1 EFNA1 TLR1 VPS35L CDK5R1 BRINP2 CLCN3 GLI1 AMN SYTL3 TPPP ALDH3B1 TM6SF1 DTNBP1 TRIT1 CACNA2D1 DOP1B GPR108 MMAA GSTM2 FOXO3 PIK3C2B ABCC2 RP9 SLC35G2 ZNF860 KCNIP3 VTCN1 DGAT1 H4C3 PIGP SBDS KDM2B IGFL2 BTN2A1 C6orf47 DMRTA1 NELFA NARF SOX11 CSF2 PROM1 GIN1 SMAGP HECTD2 SPATA22 CLTCL1 APOBEC3D ABCA10 POU2F3 PAM16 SERPINE1 HES4 ADGRG2 GALNT12 MYCL MATCAP2 PIWIL2

Column: elife-95720-fig3-data1.xlsx-D_DV_Old_vs_Young_in_MEP-EnsemblID; elife-95720-fig3-data1.xlsx-D_DV_Old_vs_Young_in_MEP-EnsDb_Hsapiens_v86_GeneSYM
Genes (102): PRIM1 SCNN1G TTC14 PIMREG SH3TC2 PIGR CCDC150 SOCS6 ITPK1 ANAPC16 BCL7C ENGASE KLLN SNX9 SKP1 ENTPD3 NFKBIA GABRP FN3K SUSD2 NKX2-5 LYSMD1 ZNF711 SEPSECS PIBF1 ITGA1 IGFL2 NEURL2 ZNF738 IRF9 CATSPERT LIPT2 KRABD4 MMP13 MPZ TXNDC5 GIPC2 DAAM2 ARID4A RBM41 MAPRE2 H2AC25 FBXO16 CDK10 C20orf96 AKR7A3 HLA-DPA1 NR2F2 KHNYN HES6 H2AZ1 ZNF839 TGM2 CA5B TICAM1 GPR63 GARIN5A CYP27A1 ZNF891 RARRES1 COA5 WWC1 CYB5A RGPD8 FOXF2 HERC4 LTO1 RNF17 WDR76 GRK3 RPL26 ANKRD1 METRNL FAM149A P2RX6 PIGL ATAD3C SCAMP5 RPS25 TOR1AIP2 IFT20 CRB3 ITGA9 ARNT2 ASB1 SLC29A4 NIPSNAP3A CENPM BMF CACNA2D3 PRTFDC1 LOX CDK11A PAM16 SF3B6 TMEM145 ATP5MK ZNF852 ADGRB2 RNF207 SYT11 NLRP7

Column: elife-95720-fig6-data1.xlsx-A_Jxnal_Protein_Curated_List-HGNC_ID; elife-95720-fig6-data1.xlsx-A_Jxnal_Protein_Curated_List-Approved_symbol
Genes (322): CDH9 ITGB3 PCDHA6 SIGLEC6 LRFN1 PCDHB4 PCDHA11 LRRC4 SIGLEC8 PCDH12 PCDHGC4 SIGLEC9 RET PCDHA12 PCDHGB2 DSC2 SIGLEC10 PCDHA2 CDH26 LSR PCDHGA9 CDH5 PCDH19 CDH20 UNC5D PCDHGB5 ITGB1 CDH23 PCDHB9 PCDH11Y CEACAM18 CDH11 LRRC4C ITGB6 BOC ITGAD JAML PCDHB11 LRFN2 CDHR2 IGLON5 NLGN4Y CD84 ROBO2 ITGBL1 HEPACAM CLDN16 SIRPA CLDN20 PCDHA4 ITGA10 CEACAM6 CDH10 SIGLEC15 NFASC CEACAM4 CLDN1 GJD4 CLDN7 PCDH11X PCDHGB4 CNTN1 CLMP CLDN11 ICAM5 IGSF5 ITGAX NLGN4X PCDH20 CD47 CDH19 GJB3 CD22 CDH15 ESAM PCDHA7 CLDN23 GJB2 SIGLEC12 PCDHB2 PCDHGA10 PCDHA3 GJA5 ITGA2B CEACAM20 CHL1 CNTNAP4 PCDHGA11 CD244 ITGAM CLDN3 ITGB7 NECTIN4 CLDN6 L1CAM CNTNAP5 PCDHB10 CDHR1 ITGB4 VSIG2 NCAM2 MARVELD3 PCDHGA3 DSG3 CNTNAP3B PCDH18 CDH12 ITGA2 CLDN10 CLSTN1 SDK1 CDH3 VCAM1 LRFN4 GJB4 FAT4 NLGN1 CLDN18 CEACAM16 PVR CADM3 NRCAM CEACAM21 FAT1 FAT2 ALCAM PCDHA9 CDH8 CDHR3 IZUMO1 CEACAM5 PCDHGA4 GJB1 GP6 CLDN19 JAM3 ITGA5 CNTNAP3 OCLN IZUMO1R PCDHB6 PCDHGB6 PCDHB5 NECTIN3 ITGAV PCDHGA7 CELSR1 PCDHGA1 LSAMP DSG1 ITGA9 CDHR4 PCDHA13 DSG2 CLDN15 GJA10 CLDN12 NEO1 GPA33 VSIG8 CELSR3 ITGA7 CLDN24 CNTNAP2 CDH22 CXADR CADM1 ITGAL CNTN4 PCDHAC2 PCDHGB1 PCDHA8 GJB6 ITGA6 CLSTN3 SIGLEC5 PCDHGC5 CLDN5 PCDH1 CD33 DSG4 PCDHB7 GJA4 SIGLEC7 GJD3 DSC3 CNTN2 CNTN5 PCDH10 NTM DSC1 PCDHGB3 ITGA3 CEACAM1 MPZL2 CLDN14 GJA9 CDH17 OPCML CDH16 NRXN3 DSCAM CELSR2 PCDH17 MARVELD2 CDHR5 CLDN8 ITGA4 CDH13 CDH7 ITGB2 DCHS2 CLDN4 SIGLEC1 MPZ ROBO1 PCDHGA8 NLGN2 NCAM1 GJB5 CNTNAP3C PCDH9 CLDN17 GJC3 DCHS1 CEACAM19 F11R BCAM PCDHGA5 CLDN2 PCDH7 NECTIN1 CLDN25 GJD2 CD96 GJA3 MAG NEGR1 PCDHGC3 PCDHGA2 PCDHGA6 PCDHB15 GJC2 PECAM1 SIGLEC14 CADM2 DSCAML1 LILRB2 CEACAM3 PCDH15 ICAM3 PCDHA5 LRFN3 PCDHB8 CLSTN2 ICAM1 GJA1 THY1 NRXN2 ITGA1 CLDN22 NECTIN2 ITGA11 PCDHAC1 CD2 SLAMF6 UNC5B PCDHB3 LRFN5 VSIG1 PCDHGA12 PCDHB16 GJB7 ITGA8 PCDHB12 NLGN3 ITGB8 CLDN9 SIGLEC11 FGFRL1 PCDHB13 CNTN6 FAT3 CDH18 CDH2 SIGLEC16 PCDHB14 CEACAM8 GJE1 ITGB5 SLAMF1 UNC5A JAM2 CDH24 GJC1 CDH4 CDH1 ICAM2 PCDHB1 ICAM4 PCDHA10 PCDHGB7 PCDH8 CD58 CEACAM7 PTPRM CRTAM NRXN1 MADCAM1 CD28 ITGAE CADM4 CNTNAP1 SIRPG IGSF11 MCAM GJA8 CDH6 SIGLECL1 PCDHA1 LRRC4B CNTN3

Column: elife-95720-fig6-data1.xlsx-A_Jxnal_Protein_Curated_List-Previous_symbols
Genes (71): ITGAL F11R PCDHA13 GJC1 CD58 GJA10 CDH2 CDHR2 CDH1 CDHR1 ITGA2 CLDN18 ITGB3 CLDN11 JAM2 ICAM4 PCDHA5 CEACAM8 PCDHGC3 CADM3 NECTIN3 ITGA5 CDH22 BCAM ITGAX CLDN14 PCDHA7 PCDH11X PCDHA6 SIGLEC16 ITGA3 PCDHGA12 SIGLEC15 CEACAM3 GJA9 NECTIN4 GJC2 NRXN3 DSG1 CADM2 SLAMF1 CADM4 IZUMO1R PCDHA10 CDHR4 CEACAM4 LRFN5 GJE1 MARVELD3 CELSR2 ICAM5 CNTN3 LRRC4B NLGN4X MPZL2 SIRPA ITGA2B CELSR3 PVR GJA3 DSC3 PCDHA11 SIRPB2 PCDH19 SIGLECL1 JAML CD47 PTPRM MAG CEACAM7 ITGA4

Column: elife-95720-fig6-data1.xlsx-B_Jxnal_Genes_Lepage_Test-GeneSYM
Genes (42): CELSR3 PCDHGC3 FAT4 CLDN11 ITGAE CNTN1 DSCAML1 NCAM2 GJB6 PCDHAC2 CDH13 PCDHGA4 PCDHA5 CELSR2 CLSTN2 CDH15 CLDN6 NLGN2 NTM CLDN10 DSG3 FAT1 GJA1 PCDH18 CLDN7 CEACAM1 JAM3 LRRC4 PCDHB3 RET PCDHGA11 CEACAM5 ITGA11 CADM3 OCLN DSC3 ITGA6 DSCAM PCDHA10 PCDHGC5 NECTIN1 UNC5D

Column: elife-95720-fig7-data1.xlsx-A_TCGA_Kruskal_Wallis_Test-GeneSYM
Genes (527): CDC42BPG L1TD1 SFN KCNQ4 RTL10 ALDH3B1 PHACTR3 VAMP8 NEU1 FMO2 DSC3 ARL2BP ATP2A2 TYW3 ABRACL NRG4 PCGF3 PPARGC1B SGCE BAIAP2L2 CES1 H4C3 GRK3 BTN3A3 TM6SF1 FAM171B TM4SF18 ZSCAN2 HES2 FOXP1 TSTD2 MAP3K12 SLC16A1 KMT5C ZNF513 ROBO3 DISC1 TIA1 KRT14 OPRK1 GPC2 BEGAIN ATP2B1 TBP TRIM26 TLR1 SLC6A9 CTSA PHF11 ALDH3A1 FAS MRPS24 MED12L CELSR3 DIP2C ZNF839 ANKRD65 ZNG1E RDH10 TBX19 ROBO4 OLFM4 ANKRD35 TGIF2 MMD TMX4 TMTC1 PRKG2 GARRE1 LDHC IGFBP2 DMRTA1 ANKRD7 GASK1B HPD ARMC7 TMEM63C ADGRG2 DAPK1 STC1 MAPK12 BTN2A1 ZNF775 COXFA4L3 EDN2 TSPAN9 SLC35G2 PGGHG HAS3 OPN3 SLC25A37 TRIT1 GPC4 IGSF9B ARHGAP19 CDON AACS SIRAL2 TMEM45B APOL3 METAP1D ATP7B CCN6 SP3 RGS10 CYTH1 NAMPT MUC5B SYNJ2 FDFT1 PRCD TIMP4 PHLPP1 AMN ADPRHL1 PDE5A ZNF860 LIN7B SPATA22 PIGP UBTF CDKL5 SERPINB9 FIBP SLC25A12 ZNF521 SBDS GCNT2 TRMT6 APBB3 IL17RC LITAF SLC35E4 ARHGEF40 TRIM29 HOXC10 CDH13 PACS2 SCFD2 HLA-DPB1 TNNI2 SCNN1A PSORS1C1 ZNF285 PAPLN ANKH ZNF613 APOBEC3D MYCL TTLL7 EFNB1 ULK4 KCTD13 POLR1F THEMIS2 PISD GPR161 TMSB4X POLR1A EGFLAM SARM1 UPK2 SMIM8 PLIN2 ATP10B NBL1 TF PLEKHO1 FAM228A GLI1 CLEC16A CDK12 PFN2 TMPRSS2 PTGFRN CHODL GPSM3 RGS12 PPFIA3 CTR9 EFHD1 LNX1 MLIP TPM2 HES4 C6orf47 KIAA0319 OSBP2 HARS2 GIN1 ELOVL4 HLA-A MEST STAC2 RNF44 COL4A6 PLSCR1 ZNRF3 SPECC1 RIN1 XK P2RY1 TFPI BCL2L14 NINJ2 MLLT3 CLCN3 PLIN4 POLI B2M CLDN11 CPS1 CLSTN2 LY6K ZNF730 ACTR3B COBLL1 MMAA EOGT GREB1L ACBD5 RARB P2RX4 SPRTN EHF HSPA12A IRF1 PLAC8 ESR1 DOK7 RXYLT1 TMEM25 MYH10 EMB TIPE2 RETREG1 ZNF438 WDR33 FOXO3 SH3RF2 MSX2 SATB1 ABCA10 SHISA9 SERPINE1 RAET1E TSPAN3 BATF PLAAT4 RPL18A COPZ2 VEZF1 HNF4G ZSWIM4 SLC35G1 THBS3 NICN1 TMPRSS11F POLR2A ERC1 SCNN1B SGSM2 PLCD1 TBL1X USP2 HOOK2 ZNF443 NAGS EMP2 VPS35L CD40 RNF130 MAN1A1 RASA3 CPNE4 ZNF558 NLGN2 OSR1 POU2F3 HSD11B2 ZNF687 LIMD2 TSPAN5 NPIPA5 PROM1 GDI1 PIWIL2 PHYKPL FKBP5 ABLIM3 SMAGP ALDH1L2 TSHZ3 TCIRG1 SACM1L RHOBTB3 PKM FN1 TPPP FUT2 NARF ERRFI1 PTOV1 PAX9 CLDN10 RBP7 GBP3 SH2B2 ARL4A HOXC6 ARSJ DSG3 TGM1 TLR6 FHOD3 BCO2 TWIST2 TEAD2 ODAPH CLTCL1 SORD CHID1 LSG1 ELF5 PKIB PIK3R5 DOP1B RNF17 TYMP MED16 AKAP1 RIPOR2 LYN ZNF250 SSBP3 DUSP2 COL8A1 PNRC2 HEY2 PLPP4 CUEDC1 MKRN2OS S100B CLCN4 ZSWIM8 PAM16 NME7 KDM2B FBXL16 FUT6 EIF4EBP1 KITLG SLC30A4-AS1 ZNF358 MEX3A IFI16 EMP1 SCNN1G TGIF1 CDK5R1 PXDNL POU2AF3 ZNF827 GSTM2 RASGEF1C NTN4 MUC19 TIMP3 NOL4L ADCY7 NAALADL1 ALDH3A2 PGAP4 RTP4 HLA-B HECTD2 RAPH1 SOX4 HSPA4L PSME1 TNFSF14 ARL11 TUBA1A QPCT SH3TC1 CNTN1 PRDM2 ZNF641 DAG1 BICRA GSTK1 ZNF503 NAGK LRRC4 BCL11A SYTL3 CCNYL1 LMCD1 MUC16 CARD11 UMAD1 PLA2G3 KLHL13 VTCN1 TMEM132A PKD1L2 CBX2 PAK6 ABTB3 ZBTB5 TMLHE MFN2 LRRK1 RHOBTB1 DENND11 AZIN2 MMP9 GCC1 PPTC7 ZNF569 LANCL1 ABCC2 FCHSD2 ANKRD10 RHPN2 PDE12 ZNF518B STK3 HK2 DPP4 SMARCA1 TDRD12 SOX15 ZNF208 BTN3A1 TOX3 MATCAP2 GRIK2 MGAM2 TSHZ2 SGK1 APBA2 FAM3D GRHL2 RP9 PARP8 LARP6 DGAT1 MBNL3 DTNBP1 CCDC185 TMEM144 FZD2 IFT43 CAPN8 PAEP PLAAT1 CACNA2D1 ZNF320 GPR108 MT1E PFN4 PGBD5 THSD1 LMBR1L TGFBI VPS36 PLD5 TRIM65 MTDH PRMT2 DNAH2 CHST3 PEG10 CRAT SOX11 IGFL2 SGPP2 HSD17B1 BRINP2 ACVR1C PRRG4 B4GALNT4 PIK3C2B PDZD2 HAUS6 EFNA1 CORO6 SH3BP1 CSF2 FDX1 ARL4D SLC16A7 RBBP8 PHC1 MAP1B ALDH9A1 NELFA NR3C1 RASIP1 RBCK1 NPY5R KCNJ6 SLK SIN3B NTN1 PLCD3 SYT6 KCNIP3 GALNT12 SFXN5 CREB3L1 TRANK1 EIF5 SDCBP2 PLEKHG2 IFNAR2 RXRA TAGAP CLDND1 SHC1 FA2H DBN1 KLHL3 OSGIN1 BLCAP NRP2

Column: elife-95720-fig7-data1.xlsx-B_TCGA_Post_hoc_Wilcoxon_Test-GeneSYM
Genes (523): TPPP HLA-A HOXC6 MTDH DISC1 KMT5C PLD5 PFN2 PTGFRN CARD11 IFT43 PIK3R5 PKD1L2 VAMP8 MAP1B CLCN4 CLCN3 SIRAL2 DAG1 SYTL3 ABCA10 LDHC PXDNL NLGN2 ARL4D CDH13 TIA1 LYN MUC19 PHACTR3 RNF17 ACBD5 RASGEF1C POLR1F AMN NINJ2 SPRTN CCNYL1 MYCL SATB1 TSTD2 FA2H RPL18A NTN4 SIN3B TBX19 NAGS TAGAP DIP2C SGK1 GREB1L CLEC16A CELSR3 FAM3D TNFSF14 SH3TC1 CD40 ADGRG2 FHOD3 LNX1 FAM228A SOX15 PLEKHG2 RDH10 FDX1 IFI16 RETREG1 CUEDC1 SLC25A12 APBA2 TRANK1 BTN3A3 GPC2 AACS SMARCA1 P2RX4 TUBA1A SLC16A1 PDZD2 PHLPP1 TMEM144 PLAAT1 SARM1 NAGK CACNA2D1 EFNB1 ALDH3B1 PCGF3 APOL3 DOP1B MKRN2OS PLCD1 VPS35L KCNQ4 FOXP1 FAS LRRC4 SH3BP1 PARP8 EGFLAM HSD17B1 GPSM3 POLR2A SERPINE1 SP3 HLA-DPB1 ZSCAN2 GRIK2 NAALADL1 DUSP2 OPRK1 METAP1D ZNF730 EIF5 PDE5A HSPA4L TF MMP9 TPM2 MAPK12 CAPN8 ABCC2 PLEKHO1 MEST ZNF687 COL8A1 TRIM26 LY6K GDI1 ABRACL PAK6 DNAH2 ATP2A2 ADPRHL1 TNNI2 PFN4 THEMIS2 KITLG NTN1 RNF44 SLC6A9 TGFBI P2RY1 PLSCR1 EIF4EBP1 PAEP HAS3 MMD SCNN1G PRRG4 ARSJ NELFA EOGT SCFD2 DSC3 HSPA12A FKBP5 CHST3 OSBP2 DAPK1 SLC16A7 RAET1E FAM171B HES2 TLR1 CORO6 RAPH1 CDK5R1 POLR1A FDFT1 IGSF9B PLAC8 CLTCL1 DTNBP1 HAUS6 CPS1 HLA-B UMAD1 VPS36 LITAF PACS2 RGS10 ARHGEF40 OSGIN1 GBP3 PPFIA3 ARL4A TBL1X TTLL7 ZNF513 PPARGC1B ANKRD35 FUT2 RHOBTB1 SLC35G1 PIK3C2B SLC30A4-AS1 TSHZ2 ANKRD65 MLIP ZNF827 CBX2 SBDS MAN1A1 NPY5R LSG1 SMIM8 PLCD3 ZNF860 GSTK1 TWIST2 ANKRD10 MFN2 TMEM132A POU2AF3 TYMP RBCK1 SACM1L SCNN1B MATCAP2 KLHL13 LIMD2 TMPRSS2 NARF RARB KCTD13 SDCBP2 PLA2G3 TYW3 ACTR3B BTN2A1 MSX2 ARL11 SORD TSPAN3 NME7 ANKH KRT14 DOK7 ELF5 LMBR1L PHF11 CHODL NR3C1 BICRA ZBTB5 HARS2 KCNJ6 NRG4 FCHSD2 TRIM29 ACVR1C PSME1 TIPE2 GIN1 TIMP4 NRP2 ZNF358 ERC1 RHOBTB3 SMAGP EHF SOX4 RTP4 FZD2 SHISA9 UPK2 SERPINB9 MMAA TSHZ3 ODAPH TSPAN5 TGIF2 CHID1 SGPP2 MUC5B PKM ZNF613 MLLT3 KCNIP3 CRAT COXFA4L3 TMX4 BCL11A DSG3 ATP2B1 ABTB3 NOL4L EFNA1 NPIPA5 BAIAP2L2 SPATA22 ROBO3 SFXN5 SLC35G2 HEY2 FOXO3 SGSM2 ULK4 GALNT12 SLK ADCY7 RBBP8 LRRK1 B4GALNT4 SYNJ2 SCNN1A PISD PGAP4 MGAM2 GPR108 SFN RGS12 ERRFI1 NEU1 RASA3 SPECC1 SSBP3 VTCN1 KDM2B RP9 CPNE4 THBS3 PAM16 LMCD1 TGM1 OPN3 HNF4G NAMPT PGBD5 HSD11B2 ZSWIM4 TMEM45B MRPS24 TGIF1 IGFBP2 GCC1 TRIT1 RIN1 RASIP1 TFPI PKIB GASK1B EDN2 CDK12 PHC1 ZNF285 ZNF438 ARHGAP19 PAX9 SYT6 SLC35E4 USP2 MAP3K12 PRMT2 PPTC7 THSD1 ZSWIM8 SH2B2 CNTN1 HOOK2 TM4SF18 IFNAR2 CCDC185 TSPAN9 PRCD TEAD2 ZNF558 CYTH1 STC1 ELOVL4 TMTC1 L1TD1 TOX3 KLHL3 DBN1 DPP4 ZNF569 TMLHE FUT6 ROBO4 CTSA PNRC2 LARP6 APBB3 ESR1 STK3 ZNF521 GRHL2 CLDN11 DGAT1 HECTD2 FMO2 RIPOR2 MYH10 ZNF250 RBP7 HPD ZNF641 SLC25A37 EMP1 CDC42BPG BLCAP PEG10 PRKG2 TRMT6 CDON BATF PROM1 BCO2 TMSB4X ZNG1E HOXC10 CLSTN2 PLAAT4 BRINP2 ALDH3A1 TMEM63C IL17RC IGFL2 RXYLT1 PHYKPL C6orf47 TLR6 RXRA CLDN10 HES4 SGCE IRF1 PIWIL2 TMPRSS11F FN1 TM6SF1 BCL2L14 NBL1 ARMC7 SH3RF2 TIMP3 FIBP MT1E PLPP4 GRK3 MBNL3 ALDH3A2 GPR161 GPC4 PGGHG MED12L SOX11 AZIN2 OSR1 KIAA0319 SHC1 UBTF QPCT CES1 PTOV1 PDE12 GCNT2 HK2 COPZ2 OLFM4 ZNF443 ZNF775 PLIN2 S100B XK B2M PRDM2 POLI WDR33 ZNF839 TCIRG1 LIN7B CLDND1 BTN3A1 GSTM2 CTR9 TMEM25 FBXL16 ZNF518B VEZF1 CREB3L1 ABLIM3 ARL2BP ZNF208 CCN6 ATP10B BEGAIN LANCL1 ALDH9A1 ZNRF3 STAC2 PAPLN ANKRD7 EMB ZNF503 ATP7B TRIM65 COBLL1 EMP2 TBP MUC16 PSORS1C1 ALDH1L2 AKAP1 PIGP CDKL5 TDRD12 DMRTA1 CSF2 APOBEC3D H4C3 RNF130 ZNF320 PLIN4 GLI1 MED16 EFHD1 NICN1 GARRE1 MEX3A COL4A6

Column: elife-95720-fig8-data1.xlsx-A_ML_Scaled_Variable_Importance-GeneSYM
Genes (512): EOGT PKD1L2 HOOK2 HNF4G CLDN10 SGCE ABTB3 MBNL3 CRAT ZNF558 SYT6 HK2 TRMT6 ZNF613 LRRK1 SLC16A1 TYMP SGPP2 ACTR3B ABRACL PISD THEMIS2 EIF5 HARS2 ABCA10 TSPAN5 PLEKHG2 POLR2A ARMC7 CTR9 EMP1 PGBD5 SH3BP1 EFHD1 SDCBP2 RBBP8 SATB1 KDM2B KCNIP3 GPR161 CCN6 ZNF860 TMEM25 HSD11B2 OSBP2 ARL4D ZNF513 SH3TC1 TMTC1 PTGFRN PLIN4 RHOBTB3 OSR1 PNRC2 ZNF827 RARB ZNF730 UPK2 FBXL16 MLIP SACM1L TTLL7 ZSCAN2 TMEM132A LIN7B RAPH1 FDX1 TAGAP GIN1 TBP CLCN4 VPS36 TRIT1 POLR1F ABCC2 C6orf47 NAMPT RP9 RBP7 TSPAN9 SHISA9 TEAD2 NEU1 PIGP RHOBTB1 KRT14 BICRA HECTD2 ANKRD7 NRP2 SLC35E4 GSTK1 ZNF687 B2M SLC25A12 BLCAP ZNF503 RASIP1 SYTL3 TBL1X ZNF518B TDRD12 H4C3 FN1 KITLG ARHGEF40 PLEKHO1 NBL1 NRG4 ANKRD65 NR3C1 OPN3 FAS PROM1 BTN3A1 ELOVL4 PLCD1 ZNF443 RHPN2 EHF GCC1 PKIB UBTF SLC35G1 SCNN1B SYNJ2 HES4 TSHZ3 RASA3 PLAC8 TGFBI LDHC ESR1 DAPK1 TNFSF14 ZSWIM8 MYCL FAM171B EMB BRINP2 TMX4 CYTH1 VEZF1 CLDN11 LSG1 PPARGC1B GDI1 ZNF438 POLI CLDND1 IFNAR2 TMSB4X NAGK TGIF1 CPNE4 FDFT1 ABLIM3 THBS3 SIN3B MUC19 MMP9 CLCN3 SGSM2 EFNB1 DGAT1 LANCL1 BATF PFN4 ZNF839 DAG1 ALDH3B1 HSPA4L PAM16 FHOD3 ACVR1C ROBO3 TMLHE TNNI2 MYH10 ZNF358 BTN3A3 CORO6 IGFL2 NME7 TFPI ATP2A2 ARL11 MTDH TMEM63C PIK3C2B GBP3 BAIAP2L2 MED16 ATP7B PHACTR3 TPPP FKBP5 LARP6 DPP4 RNF17 ZNF641 ADCY7 SARM1 STK3 TIMP4 RNF130 FZD2 HOXC10 DIP2C LRRC4 GLI1 ALDH1L2 NPY5R ZBTB5 HOXC6 DMRTA1 ANKRD10 FUT2 GRHL2 ZNRF3 GPC2 RXRA ZNF285 CES1 ARL4A SMIM8 EDN2 APBA2 POLR1A ELF5 ERC1 SLC25A37 CNTN1 THSD1 CUEDC1 CDK5R1 XK SOX15 P2RY1 CD40 RXYLT1 NELFA HPD DTNBP1 RTL10 MAP3K12 ALDH3A1 FIBP NAALADL1 SHC1 LIMD2 AMN SPECC1 GALNT12 L1TD1 IL17RC GCNT2 RAET1E SCNN1A CCNYL1 PXDNL MAPK12 PHLPP1 GPSM3 RIN1 SFN DBN1 SCFD2 HAUS6 NLGN2 ARSJ PGAP4 MFN2 SERPINB9 CDH13 IGFBP2 MEX3A PTOV1 TOX3 SERPINE1 GPR108 COBLL1 PDE5A ZSWIM4 HSD17B1 PLA2G3 MUC5B TMPRSS11F CAPN8 CDK12 EIF4EBP1 NPIPA5 PRDM2 CLSTN2 GREB1L ODAPH ARHGAP19 PLSCR1 POU2F3 SH2B2 DOK7 ANKRD35 CHST3 TIA1 FCHSD2 SFXN5 CELSR3 RGS12 BTN2A1 VTCN1 DENND11 MLLT3 SPRTN ZNF208 IRF1 PEG10 PACS2 TMPRSS2 PAEP HSPA12A SORD PFN2 TF TPM2 TYW3 TRIM29 DOP1B HAS3 TIPE2 TMEM144 CLTCL1 P2RX4 IFI16 PHC1 ANKH CARD11 HES2 KIAA0319 SMAGP BCL11A ZNF320 KCNQ4 PHF11 CTSA OSGIN1 PLIN2 KCNJ6 TIMP3 BCL2L14 PCGF3 DSC3 FOXP1 SLC16A7 POU2AF3 EFNA1 NTN1 PRMT2 EMP2 COXFA4L3 TGM1 MUC16 PDZD2 PAX9 APOBEC3D FMO2 PIWIL2 TGIF2 TM4SF18 ULK4 PPTC7 PRCD BCO2 DSG3 CDON TSTD2 SGK1 RDH10 TWIST2 ERRFI1 GRIK2 KLHL3 TRIM26 TRANK1 EGFLAM WDR33 MSX2 MRPS24 TRIM65 NAGS CSF2 NINJ2 RETREG1 MED12L SLC6A9 CHODL ZNF775 PHYKPL LY6K ZNF521 RGS10 MAN1A1 NARF RTP4 ACBD5 USP2 DNAH2 COL8A1 STC1 FAM3D MATCAP2 SSBP3 PAPLN PRRG4 NTN4 TLR6 APOL3 ALDH3A2 FAM228A CBX2 CPS1 VPS35L RIPOR2 LMCD1 PLD5 GASK1B IFT43 RBCK1 PKM CLEC16A TMEM45B PLAAT1 B4GALNT4 LITAF FOXO3 SOX11 TM6SF1 SBDS PAK6 ZNG1E ZNF250 ATP10B HEY2 S100B METAP1D DISC1 CACNA2D1 RPL18A SLK KCTD13 IGSF9B ADPRHL1 SMARCA1 AACS CDKL5 CDC42BPG KLHL13 PSORS1C1 CREB3L1 RNF44 VAMP8 QPCT SH3RF2 GPC4 SCNN1G ALDH9A1 CHID1 GARRE1 LMBR1L PLAAT4 AKAP1 SP3 ROBO4 FUT6 ARL2BP BEGAIN LNX1 LYN COPZ2 PARP8 PPFIA3 SOX4 PDE12 SLC35G2 PSME1 RASGEF1C STAC2 TBX19 MEST SIRAL2 OLFM4 TSHZ2 TSPAN3 APBB3 ZNF569 GSTM2 TUBA1A COL4A6 PRKG2 NICN1 FA2H ATP2B1 PLCD3 TLR1 MT1E MMD MMAA PIK3R5 DUSP2 OPRK1 SPATA22 MAP1B TCIRG1
